Gene lists read by software from the paper's tables and supplementary files (Rummagene). Names were converted to human gene symbols, whatever the organism studied; row order is not kept.

Genes (21): FGB HSPA8 HSPD1 HBB TUFM ACTB EEF2 TPM3 ATP5F1A KRT1 HBA1 ENO1 GFAP SERPINF1 GTF2A2 LMNA LUM LDHB VIM HBA2 GANAB
Column: main.nxml--Unnamed_1
Caption: (SERPINF1), ATP synthase subunit alpha (ATP5A1), LUM 23 kDa protein (LUM) and hemoglobin alpha-2 (HBA2)(**Table 1**)  Differential proteins identified by 2D-DIGEGene_nameATP5A1FGBGFAPHBA1HBA2HBBLUMSERPINF1ACTBEEF2ENO1GANABGTF2A2HSPA8HSP60KRT1LDHBLMNAMOESTPM3TUFMVIM

Paper: PMC5154703
